Source: Rummagene, which extracts columns of genes from supplementary tables. Genes are given as human symbols even where the study used another organism, and not in the table's order.

Genes (5): DKK2, GATA2, ARC, SYT1, WNT5B
Column: 13148_2025_1998_MOESM2_ESM.docx-0-Target_gene

Genes (377): CSMD2, SPRED2, SPICE1, HLA-DOB, DHX58, RFX3, FAM107A, SNRPD1, RNF223, FHIP2A, MARCHF8, LTA, SIM2, ARID5B, NDUFS8, SLC6A16, LYST, ADCY9, PRDM1, LTBP1, BRCA1, TMPRSS11A, CHI3L1, TAB1, AP2A2, GABARAPL1, TFR2, CLEC18A, ARSL, TPM1, TRPM4, SCYGR2, TCAIM, OXR1, CDC25B, ADAMTS4, HIBADH, CEP164, KRTAP12-3, BOC, SLMAP, TRIM39, ZNF385A, CCT6A, SLC39A3, TPM4, PIP4P1, ASPRV1, KRTAP12-2, SPO11, CMC2, SERPINA9, GFRA2, IL20, FHL1, SHOX, CES3, GDF7, CENPM, SPTLC3, SPINT1, RIPOR2, MAP6, SERF2, ASGR2, FNDC7, PTPRO, CHRD, C1QTNF3, DHX15, DTL, PIGY, PCNT, ADCY3, CRTC1, RPS4X, BAZ1B, CCDC152, PRSS8, KLK9, SH2D3C, STARD10, DHODH, NMT2, RYR1, FATE1, LOC730098, WNT6, ATF3, FBXO8, OTUB2, PSMB2, CASP8, TMUB2, SORBS3, FGFR2, INPPL1, DECR2, SMIM24, TRIM6, SPATC1L, DPP6, VWA3B, PRAME, WNT7A, GJB2, TRAPPC5, GFPT2, LTBP3, PLEKHG5, C11orf87, TARP, DOCK1, SLC25A27, PRR23C, ATCAY, ATP8B3, IL27, MSH6, NR1H3, ETS2, CEP85L, CNDP1, YWHAZ, SLC37A3, CRTAM, ESM1, CDK14, RASD2, NADSYN1, DNLZ, NOS3, IZUMO1, UGT2B7, CCDC196, EXT1, GGACT, ATP6V1C2, PIK3R6, STK38L, AKAP6, ATP2A3, TMEM272, RAPSN, ATOSA, TPD52L2, HTR4, MUC4, MEPCE, KNDC1, SNX19, CRISPLD2, EPN1, GCSAML, IGSF9B, TRIM6-TRIM34, HNRNPUL1, GAS7, TBXA2R, GRHL2, NTN1, EPS8L3, EZR, NFE2L2, GLIS3, RAD51D, ANKRD62, RUNX1, ATP2B2, AP1AR, THRB, ADAD2, CD63, EPCIP, KSR1, GPR88, HSPA12B, CD83, HEY2, PSD3, TM9SF1, SRRM4, TCEA1, PRSS21, PDHB, ZFP92, CCNH, GABRB3, MED24, POLR2D, ITGA9, ATN1, CALR, ZFP57, AKNA, HIPK3, FGF7, GSG1, NYAP2, NFYA, MAML2, AURKB, MARF1, AGMAT, NPAS3, MOBP, FBXO41, TCL1B, MLC1, FCRL3, ENPP6, SFN, CHST15, RUNX3, RBM4B, SHROOM1, RFTN2, FLT3, ABHD10, PRR36, DNAH17, CFAP46, TRIM67, ISOC2, FNBP1, PAK3, NRP2, AQP11, CLDN34, FZR1, PNPLA2, CDC42BPB, GALNT12, PTPN7, MINDY2, NTNG2, FANCG, UBR4, FAM111A, LCN2, BCO2, FAM168A, TRIM56, CCDC136, SNN, LAMB2, MYO7A, EMC4, SFMBT2, PCGF3, MAP3K7CL, DLK1, CACNB2, IL7R, FN3K, CRB2, SAMD3, P2RY2, DISC1, MEI1, FUT4, OSBPL11, S100A13, AMPD3, SLC12A2, TRIM25, NDNF, AP3B1, ZNF862, CHMP4B, GLYCTK, CACNG1, EXOSC9, ZNHIT1, LAPTM4A, ZNF527, C10orf105, CSNK1D, ICMT, CILP, COPB2, LRP1, SQLE, ZPR1, CHIA, LY86, AP3M2, SYNJ2, PRR23E, PKP3, NOM1, KANSL1, PHAF1, SURF6, TSHR, PLAC9, ADAMTS7, SIDT2, GLUL, PLPP3, FAM187B, UGT2B28, PLAAT5, IDH3A, LCTL, WDR59, MXI1, BCL11B, CNTNAP1, HOGA1, SLC14A2, GALC, ELMOD2, TMEM182, KNL1, SLC35B4, MICAL2, MATN2, NADK, CEP68, SMU1, RAB11FIP3, CCDC102A, NLRP12, WWP2, TMEM168, MAST4, DENND2B, SLC7A8, CAV2, PTGR3, ADGRA1, RHOD, ACTR1B, DEFB123, DEFA4, RP1L1, TMEM87A, SH2B2, MARS1, CPXM2, TUBGCP3, B3GNT3, ENO3, THBS4, PTPRD, LYPD6, AGRN, ZNRF3, PRSS50, ATF6, CGB2, TBC1D31, PHLDB3, CACNG7, CPT1A, NCOA7, SNAI3, FANCA, TOR1B, SEPSECS, ADH4, SIX6, PRG2, KANK1, MIA3, COL23A1, TBC1D26, LYSET, LHX6, ERAS, PALM2AKAP2, SMAD3, DPEP3, HSPG2, CEBPZOS, PTX4
Column: 13148_2025_1998_MOESM4_ESM.txt--RefGene_Gene

Genes (1965): FAM47E, PLBD1, FOXRED2, PPP2R1A, ARC, CISD3, ALDH16A1, FOXP3, IRAG1, EIF3L, GLTP, TRAF3IP2, ICA1, CTF1, TICAM1, PTGS1, MEFV, GLYATL1, NRXN2, ARG2, CHST2, CCNJ, ATP5PB, EFTUD2, DYSF, NACA, SAMD3, KLHDC8B, BTBD8, FNBP1, COQ10B, FXYD6, ACAA2, KANSL1, VRK2, ACP3, KCNMA1, CALML4, MARCHF2, SLC7A7, CHD5, INPP5A, CFAP57, ORAI3, ATF7IP2, UBALD2, MYADM, CEP15, UQCRFS1, APOA2, FBN2, PNPLA1, NSMCE1, DMAC2L, PANX2, C17orf114, RBM44, CHURC1, SYP, EEF1B2, REELD1, PPP1R7, TNS2, UBE3D, RNF19B, TPTE2, LCAT, TM9SF2, WFS1, LRP6, LOC102724159, CYBRD1, NCOR2, MRPL47, SYTL3, MYDGF, TOMM40L, IQGAP2, POMGNT2, VANGL1, ERG28, PITPNA, TUFT1, ALDH2, SLC16A5, HADHB, DGAT2, ABHD6, PKN1, MPO, PGAM1, SDC3, PMVK, HBEGF, UBXN2B, CCDC149, RGS12, RPL32, NKIRAS2, RAB31, BPI, COQ2, SLC22A4, TGFB1, LRRC8B, C19orf38, COX6B1, PRXL2A, FARS2, DHRS4, IQSEC2, DPP4, EMILIN1, SUSD3, C1orf226, IGF2BP2, DLG4, CCDC157, ATP6V1G1, RFLNB, UBE2C, GPR20, SLC37A2, CASP5, FCGBP, IRAK3, FXN, OSCAR, PLAAT2, FAM241A, ECRG4, DIMT1, GIPC3, GYPC, LAP3, TBC1D8, SMOX, UBL7, ADGRG6, FFAR3, NTHL1, IMPA2, ATP5PO, CCNY, PROSER2, RACK1, ST13, ANP32B, LYRM4, GPI, PSPN, TMEM203, USP30, FBLN2, LST1, ZC2HC1C, DGKK, PITHD1, DCTN6, MAPRE1, MSRB1, FOS, EPHX4, MNDA, ZNF185, SURF2, CES1, ATP5MC2, TRAPPC6A, EEF1AKMT2, RPS4X, FAM53A, AP5S1, ZFAT, EREG, ANXA11, TIMP1, RPLP0, S100A9, IFT22, ARPIN, PTRHD1, CTSB, MFNG, GPR15, C12orf57, VSTM1, SLC38A12, LMTK2, COPG2, LMOD3, LCNL1, STPG3, TPM3, ACTB, ATP5MF, ADGRE2, SEC13, ZNF496, CXCL9, EIF3I, TUFM, H2AC11, SLC24A3, ANXA9, TMIE, AFMID, ANKRD22, UBE2E3, EHHADH, ATP6V1E1, NPC2, CD300LF, MED4, NME4, SPATA7, CTSG, RET, SIRPG, SLC35E4, SUSD4, LY96, TRIQK, MMEL1, CLEC4E, CENPE, CMTM3, VDAC2, ZFAND3, P3H3, ZNF639, PINLYP, DYNC1LI1, SMPDL3A, S100A6, PPA1, PC, EEF2, TIGD3, RPL36, ZNF554, CD302, BST2, RPL8, CLU, AOAH, PLEKHO1, CAPZB, DNTT, SNX21, TTLL12, SNPH, NSG1, S100B, PRMT2IP, ENTPD8, STMP1, ADPRH, FTL, RPS11, FBXL2, TRPM8, PDIA5, ADAMTS2, RLN2, CBR3, PKP2, TUBB, CHMP4B, CACFD1, KLF5, VCF2, CEBPA, TPI1, ECI1, SDCBP2, LOC102724023, KCNK7, HLA-A, SPINK2, GAS1, RHEX, ZNF503, KCNJ14, FA2H, EIF4B, ZDHHC12, CDR2L, RPL37, DDT, COX7C, FSCN1, NUDT2, VDAC1, CRLF2, TDRD9, GNAI2, GRINA, WLS, NEURL1, F8A1, OAT, SNRPD1, ZFP69B, NRG1, LPL, HEBP1, ACKR3, KCTD21, ATG3, CHCHD3, NINJ1, MATN1, SRGN, DCHS1, CANX, RELB, IGFBP7, DAP, GATA2, PEA15, KLHDC3, THOC7, TSPAN18, CD59, SNAI1, NKD1, PEX14, RNF7, S1PR2, GM2A, PLS1, ARHGDIB, RHBDD2, TSPAN15, SCUBE2, MCUR1, TTC1, ISCA2, ASB9, LYRM1, PSMA5, TMEM204, RPS13, DRAP1, BAALC, SDHAF1, NPL, ZNF385C, PRXL2C, ELOB, BSG, PLEKHD1, RTL8C, HIRA, BRMS1L, ADGRG3, EIF4E3, DRC10, SLC1A5, ALAS1, PQBP1, LILRB4, GMPR2, MRPL23, ST6GALNAC1, TMEM218, OAZ1, RPL34, SARAF, RPS20, HSD17B8, ADA2, CAB39L, GORASP2, LASP1, WARS1, AIF1, PIK3R6, DOC2A, HSDL2, LILRA1, PXDN, KLRB1, C3, BZW2, EIF2B2, LOC102724428, AQP7, RIPK2, SALL2, CAVIN3, CDKN1C, TXN2, C5AR1, DLAT, PYCARD, TMEM132D, CLC, SF3B6, LMNA, CRISPLD2, RHOBTB3, CHRNA10, SEC23B, ARPC4, UNC13B, VSIG1, OLIG1, RPS15A, NDUFA2, ZP3, GNS, APLP2, GLRX5, COL13A1, ERH, HAAO, STX11, UQCRHL, CPT2, GJC2, INTS2, PEAK3, EIF1, NIPSNAP2, CFP, DEGS1, DPM3, PLEK2, GCHFR, PLSCR1, CPPED1, LCN8, SNN, APOBR, PLPPR2, PIN4, RPS27, ENSA, RBM27, LGALS9, NAXE, BACH1, BCAT1, CCNI, CLEC4F, NSA2, IFNGR2, PILRA, CD86, ZCCHC17, PRAM1, POLR2L, COMMD8, NAAA, PRKAR1A, HDX, GPHN, EIF3F, GPX4, TRIR, RPS16, GAPDH, SLC67A1, SNRPF, GON7, PVR, NACAD, H2AJ, CHRAC1, SCAPER, MOCS3, DDX60, DCAF6, CMIP, RCSD1, CD1B, HNRNPA0, CCDC51, MVB12A, MLKL, PADI6, DIAPH2, PFN1, KIR3DL2, G0S2, SLC39A11, C1QC, SH3RF3, SDF2L1, MAPK3, MYL9, PDLIM7, TLR4, UBE2R2, SLC25A26, CTTNBP2NL, THAP10, TMEM9, CYP4F22, BCL2L13, RPL23A, CRELD2, DHRS7, SIL1, RIN1, CAVIN4, SCART1, GNAI1, PDIA3, ENDOG, ING2, SMS, CTTN, HDGFL2, LYN, CDC42EP1, FBXL19, DDX49, ABTB3, SLC11A1, RAB10, IFI35, KYNU, SELENON, PUDP, DYNC1I2, CD93, LSM6, CPVL, FAM194C, PPM1F, ZFAND2A, CSTB, SLC43A2, TBC1D16, SLAMF8, LRP3, FOLR2, GLS2, F2RL3, GPR27, SLC15A3, HIGD1A, TMED9, CD44, MOB4, LAPTM5, CASP9, COPS9, RAC2, LRRC36, PRDX5, RTN3, RNF135, EXT2, JPH3, WDR25, KRT5, P4HB, ARL5C, B4GAT1, ZNF106, KDM1B, RPL7A, CALCRL, POLR2M, PMEL, CSF1R, ZBTB7C, RPL10, NFIA, NPIPA5, SRP14, RPL27, COL7A1, TMEM52B, ZNF628, FAM110A, HP, LYZ, MRPS24, GLRX, SVIL, RSL1D1, C1QTNF4, TSPAN4, MELTF, KDELR1, IGF2R, NRIP3, AKR1C3, RHBDL1, FKBP8, GPKOW, ITGB3, MED1, CD1D, BNC2, BAG1, LIPC, SLC6A12, H2AX, BRICD5, ITPKC, EAPP, TOM1, MICOS13, ZFAND6, COMMD6, CTDP1, IFIT3, ZNF614, RBBP8, NENF, PGD, TXNL4A, RPS5, KIF23, ZSWIM4, MAD1L1, GRN, THAP7, CAMKK1, POFUT1, P3H4, LACTB, CD27, TMED2, TLR5, LRP1, CXCR2, SRBD1, UBE2D2, PLLP, GPRASP2, POLD3, ZNF48, ACO2, LMTK1, IGHMBP2, RAB3A, ANG, FCGR3A, PYGL, EPHB3, GSPT2, WNT5B, PNO1, PDCD2L, RPL35A, RPL9, TRPV4, REEP3, PROM1, PGM5, RPS2, CFL1, MFSD6L, ALKBH3, TMPRSS9, RPS28, FAM32A, PSMD4, CDK2AP1, RCN3, TNFSF13B, PDC, ARMC7, ZDHHC7, DAPK1, RPS27A, G6PD, NCAPH, SLC7A8, THYN1, EIF3K, MYCL, LILRA4, VMO1, SUV39H1, SH2D1B, SULT1A2, TLE2, SFXN5, KIAA0825, ECHDC3, GUCY1B1, FUCA1, SRPK3, SLC26A1, KARS1, FTCDNL1, PTPRU, MEGF9, RAB7A, GRB2, PTGES, TCAIM, CLHC1, PDE1B, ADAM12, RPS19, ZNF277, MICOS10, PRKAR1B, PADI2, LILRB3, NPM1, FBXO39, TMEM150B, CXCL16, JDP2, ADM2, CPSF3, RPL10A, GRIK4, HLA-C, FLOT1, TXNRD3, PCYT1B, RFC2, WDR62, ITM2B, FAM209B, FBXO27, PROK2, TSEN34, SLC25A10, COP1, CNTNAP2, RPL13, TMEM240, RFPL2, PPP1R26, CHLSN, FCGR2A, TTLL4, SH3BGRL3, MSH3, SHISA5, ABHD18, CD48, CHRNA7, ELFN1, NANS, LILRA5, GAS2L1, ZNF697, EHD1, ACP6, LSP1, RPS12, TNFSF13, EIF5AL1, MPG, SAMSN1, SLC16A3, BAIAP2L1, ALKBH7, PLTP, EDAR, RPL19, PTAFR, SLC16A10, SAMD14, ANPEP, NECAP2, FKBP1C, RGS13, KCTD11, GLIPR2, USP49, EVI5L, NTRK1, NIPA2, EXT1, PTGES3, DMAC2, UQCRC1, NAGA, OAF, FUCA2, FAM227A, FIBCD1, NOG, SUMF1, SPNS3, SLC25A5, LRRC25, ARF1, CKB, TOMM7, NR4A2, TMEM191B, NRCAM, EVC2, ACTR3B, SERGEF, CNNM4, CD300H, RMP24, SCPEP1, CTSD, STEAP3, PDPR, ODAD3, RAB33A, PRKACA, KCNH2, VAV1, XRCC1, LOXL3, UBE2D1, CCR3, GALR3, ZCRB1, NR1D1, CGN, CRNKL1, DYNC2LI1, VDR, RUMY1, IER5L, HRH2, NEO1, ABCC4, MZT2B, QSOX1, ZDHHC1, ADORA1, NOL7, TMPRSS6, NR2F6, CACNA1A, CHSY1, PIP4P2, RRP1B, PITPNC1, NICOL1, PTMA, SLC2A9, CENPH, SRGAP2C, FBP1, JAML, ARL8A, PDIA4, DUSP5, CDA, FGL2, NDUFB11, AKR7L, COPRS, LIN9, HS6ST1, TPK1, EXOC4, PLVAP, PATL1, CSMD1, AHR, PAGR1, DAB2IP, PSEN1, ERP29, HDLBP, AATF, CRYL1, P4HA2, GALNT9, ZNF462, SLC45A3, TCF7, MRPS15, EPN1, PIK3R3, CCDC121, COMT, LRRC61, APH1A, AKAP6, VIM, RGL4, SNORC, LILRA2, NSDHL, RPS3, TIMM8A, IGFBP3, IL3RA, PDE8A, KIF16B, GRIK5, SORT1, RPL24, ZSCAN5A, CTNNBIP1, LILRA6, CITED2, NCOA4, MINDY1, FRAT1, ANKS1B, LTBR, PRADC1, TIMM13, SMIM3, CD5, TPMT, WARS2, FAM89B, UBASH3A, VNN1, TOMM22, SECTM1, SYNGR3, NMNAT2, DAD1, GDPD1, ISG15, SEPTIN10, PEX3, RPS8, RPA2, FLYWCH2, KTI12, KCTD10, PLOD2, PRPF19, EVI5, MMGT1, TPRKB, LDHB, CYRIB, RARA, NFIL3, CCDC170, SAMD15, DEPDC7, WWC2, SIRAL1, TMX1, ALDH3B1, USP35, SIGLEC7, ZBED3, ADCY4, RHOG, PSENEN, MTCH2, CHCHD5, PLEKHO2, SLC35F6, IL1R1, COMMD9, ZNF284, PABPC4, NHERF2, F8, FBXO33, SELPLG, SLC34A3, SRXN1, ZNF524, PSME3, AMBRA1, TOX2, C9orf43, ACSL1, CALHM6, SLC24A4, BANP, ACTG1, ZNF69, RPLP1, PLXDC2, MRPL45, TMEM14C, DPYD, ITGB8, SURF4, ATP6V1F, PARVB, CFAP184, S100A11, VASP, ZCCHC24, EIF2S2, RPL29, FTH1, TYROBP, NMNAT1, STK3, MTFMT, TMPRSS13, THEM4, RNF138, RPS15, UBIAD1, MRGBP, C1orf54, GLIPR1L2, ECHS1, TTYH2, PTPA, ASAH1, EPB41L1, TXNDC17, SEC11A, MRM3, SLC17A5, PSMF1, LTV1, CSNK1G1, ZSCAN2, SUMO2, GGTA1, ALDH8A1, PCBP3, ZNF428, IGFBP6, SIGLEC9, ASB13, TCF7L2, GOLGA8H, RAB4A, ATP1A2, RNF130, RBM47, PHOSPHO1, TBXAS1, PLA2G4C, TNIP1, UBE2M, TVP23C-CDRT4, TKTL1, SLC71A2, SYN1, XXYLT1, GBA1, MRPL54, AQP3, UBAC1, AP3B2, PIGX, PPIL3, KNDC1, TESC, YEATS4, MEOX1, SHC1, REEP6, SCP2, UQCRH, SWI5, KRT23, CSF1, NDUFAF3, ARMCX1, MRPS6, VAPA, COX5A, HAL, RTRAF, GPT, SCLT1, TLR8, DCTD, MS4A7, CD34, KLK14, FCF1, HOMER3, STAB1, OPN1SW, BRMS1, PSRC1, LRRC26, PLA2G4B, PFDN1, CD300C, F5, METTL9, MANBAL, ISG20L2, ITSN1, BRD3, TNFSF10, MEIS3, PLK2, LGALS2, ABHD12B, CFAP119, PELI3, TMTC1, CPLX1, TBCA, IL17RE, GPX3, RTF2, NUCB1, C8orf33, SMIM20, CREG1, GARS1, PER3, ALG12, CDH23, APOBEC3A, PRLR, SLA2, SEMA4A, RNF41, RNF224, RPS24, S1PR4, ME1, CD7, S100Z, DDIT4, CTDNEP1, WBP1L, GOLM1, SLC39A7, HLA-DRB1, PTTG1IP, SCARF2, CD4, C8orf76, RPL36AL, ARHGEF4, PLAC9, COG7, FEZ2, ATP6AP2, IRF6, GPBAR1, CTBS, LAMTOR1, FAF1, CISD1, AP3S2, BRI3, PDE4A, DNAJC28, THEMIS2, LRRC46, GDE1, RPL39, PLCB1, BICC1, SLC61A1, TWF2, CLEC12B, GAMT, CTDSPL, OSGIN2, RPL7L1, RPL22, IMMT, EIF4EBP1, BATF2, PPP1R14B, RPL6, ATP1B3, VGLL4, CMTM6, ARRDC4, MS4A14, MYO7A, ZNF366, SNX33, CARD10, SOD2, SCIMP, ANKHD1-EIF4EBP3, PTP4A3, AKR7A2, HM13, CD14, HIPK2, RASGRF2, ABI3, LILRB5, FNDC10, CHMP3, TBATA, TENT4B, CMTM7, DUT, COX4I1, CTNNBL1, CUX1, ADAMDEC1, COX18, CCDC47, UQCRB, STX18, NUCB2, PLAUR, ZNG1A, AURKA, SPTBN4, TST, PPP1R8, PSME1, NDST1, DGCR6L, NFKB1, RPL21, ACVR1B, SHTN1, AGPAT1, PTP4A2, ATG10, C8orf82, FXYD5, OSBPL1A, WDR18, HCN2, TFAP4, MRPL36, SLC29A1, SMDT1, ZNF440, GPRIN1, MAPK8IP2, PGF, MAP3K20, FAM177A1, CITED4, RPL30, QPCT, RNASE2, HES4, FMO4, AKAP12, RAPSN, ALG8, ZNF385A, RAB5C, PHC2, SIRPB2, GIMAP1, ERGIC3, HSPA5, EPOP, NFIC, ADGRE3, DSTN, LILRB2, SSNA1, WFIKKN1, SPATA6, BBLN, PF4, LY86, TMEM86A, WDR88, SLC25A6, DACH1, CCNP, VAMP5, NUDT18, FCGRT, FBXL14, HTRA1, HMOX2, ADGRE1, CLEC10A, PLXNB3, ZBED2, PLBD2, RNASE4, RXRA, PPT1, ACTR2, TREML4, TPT1, PDE8B, MORN3, DBP, ETHE1, CHST15, MRPL3, EHD4, METTL27, CALM2, ASGR2, PDZK1IP1, AZU1, FKBP5, NDUFA12, TNNC2, ZNF20, SERPINB10, PTDSS1, MYO1A, GPR155, PRKCSH, SERINC2, DNAJC2, HTATIP2, WNK2, SIGLEC11, TNFRSF1B, SLC31A1, HK1, ERLN, NAP1L1, LETM2, FSD1, TPPP3, RPS29, P2RY2, UBE2L6, PNPLA4, RPL14, LGALSL, TMEM126A, TPGS1, GNMT, CHCHD2, UQCR10, OXER1, SERPINA1, SLC36A4, RWDD1, KCTD18, NLRC4, BAIAP3, ZNF768, SERPINF2, PADI4, ENHO, MAL, MAK, SH3KBP1, PCDH1, HCK, SPOCK1, MAP3K3, SCAND1, CRCP, EXOC3L1, MYO10, CLEC18A, ARSD, NOTCH3, SNRPD2, TRPM4, LEKR1, LCP1, MS4A4A, LRRC4B, NQO2, ITGA2B, SYDE2, ARVCF, STYXL1, MARCHF5, BTF3L4, GBE1, ERFE, COX15, C1orf162, S100A10, AHCYL1, ZMAT2, PPP2CA, LTA4H, PPP1R17, TTYH3, VNN2, EPOR, SIRPD, NR4A1, MANEAL, S100A8, RAB3D, PFDN2, RPL28, MYCBP, B4GALT2, SOX4, TAF12, ATP5PF, ARHGAP11A-SCG5, SDCCAG8, HPGD, CACNB1, PAFAH1B3, DISP3, TRIM8, LRP5, ZNF703, HSP90B1, DUSP16, EEIG1, CC2D2B, RAB13, BCKDK, GAA, COL5A1, TMED3, CACHD1, CDIP1, SNAP29, CLTA, FAM234A, CYP24A1, RCAN3, RPH3A, EXTL2, ANKRD50, CLEC4A, RPL13A, MDH2, RPLP2, EDN1, MRPS33, ETV7, RRBP1, ANO10, TP53TG3D, ZNF221, CHAF1A, LINGO2, TMPO, HDC, HNRNPA1L3, F2RL1, RCN1, TNNT1, MBOAT7, AP4M1, TMCC1, MRPS35, SULF2, SIRPB1, PRR15, AOC3, NECTIN2, MOSPD3, FAM110C, ST14, COX16, CCDC124, PLIN1, NEURL2, SOAT1, MS4A2, ENO1, OCEL1, GPNMB, PGLS, DTNBP1, ATF5, COL6A2, CINP, ESRRA, GLIS3, SGPP2, CABP5, CD248, MAP7, LCA5, AGRP, SOAT2, RAD54L, SPINT2, HSD17B11, TSR2, CCDC34, OLFM1, TNFSF8, AFG1L, CYP2S1, FOXD1, PDZD4, ETV1, RILPL2, BTBD10, PRDX2, MRPL16, NUDT19, PRSS35, TMSB15B, TGM2, CORO2A, AMIGO1, METTL2B, ABRACL, IL17RC, VWF, PARK7, TPSAB1, SMIM10L2A, KCNQ1, PALD1, RPL37A, POLR2J, OSTM1, ICAM3, GSR, SND1, CHST13, KCTD3, UFC1, PABPC1, PTK7, AR, CD163L1, CELA1, CLPB, PDIA6, RIN3, MAPKAP1, SLC46A2, RPL11, CORO6, LOC102723475, RPS9, GALK2, CRACD, COX7A2L, CFDP1, RPS25, TLN1, CNN2, TREM1, APOBEC3B, GRB10, LYPD2, PIP5K1B, MSRA, HTATSF1, UBL5, ACSS3, XKR7, AP1M1, EYA2, PEX7, TEX264, BID, LOXL4, NPIPB7, AMPD2, DNPH1, PEPD, TMEM238, EBPL, MRPL18, OSGIN1, PROS1, DHX32, TPM1, ATP6V1B2, MARVELD1, TRAM1, SPATC1L, GCH1, IL23A, ASAH2, RPS23, SDK2, MILR1, AHCY, HGF, APBA1, PARL, UBAP1, FGR, LKAAEAR1, HIGD2A, IGSF6, MGAM, LTAP1, TMEM115, ATXN10, BABAM2, TNFAIP2, BLMH, SPSB1, PSTPIP2, ZMIZ1, CD36, SPESP1, DTL, CNBD2, BLVRA, RPL7, MPP7, OXTR, H1-7, PECAM1, ZNF358, CCDC85B, NT5M, GPSM1, DMXL2, BRK1, RPL18A, EPHX1, CHCHD10, ANXA5, NCF2, ATAD3C, BLTP3B, MBOAT2, NPAS2, GHITM, CEACAM19, ZNF653, NGRN, ADRB1, GNPDA1, S100A12, DENND10, RHNO1, HUS1B, PRR13, ECE1, ITGAE, ETV4, DUSP23, DUSP1, PTGDR2, GAS7, SLC9A1, FHIT, RPS14, NPM3, RPL23, JPT1, YBX1, ABHD2, ETFA, MAP2K5, PTPRS, CHI3L2, TGFBI, CA14, OGFR, TCEA3, ALS2CL, SH3PXD2B, LAMB3, KLHDC9, NUTM2B, ZNF609, LYNX1, S100P, SPCS2, HMOX1, SLC39A1, CWF19L1, LAPTM4A, UBA52, ATP5F1C, RHOA, GOLPH3, SCARF1, PLCL2, CDK5, NTN4, GPR84, ACOX2, VASH1, HADHA, POLR1E, PLXNA4, LDHA, NINJ2, RALB, CA6, KLF14, NOP10, MPZL2, CROCC2, SEPTIN9, WDR83, PSAP, VSIR, PLA2G7, STPG4, GPATCH3, UBLCP1, VIT, QDPR, ADA, CETN2, KRT73, NDUFV3, CTSA, LRRN3, PIK3AP1, C19orf53, HCAR3, EGLN1, APOE, CATSPERT, AGTRAP, FPR1, KGD4, SMAD1, RPL4, RIPOR3, RPL3, CSTPP1, CRTAM, IDH2, MAP3K5, MS4A3, CACNA2D3, VIPR1, SLC49A3, AGPAT2, ZSWIM9, ZKSCAN7, EIF3D, ZNF469, BTF3, SERPINB1, CRTAP, ZFPL1, ATP1A1, KIAA0513, SLC26A8, GRHPR, MAN1C1, PNKD, COX14, LOC102724594, PDE3A, TMEM158, SPARC, BRCC3, IFTAP, FAIM, NRGN, SCN1B, MS4A4E, TMEM141, SAMHD1, SNAPC5, PPARA, COX6C, LRRC57, EPB41L3, UBR7, ELL, USP5, RITA1, SNX4, UBASH3B, LIAT1, OSTF1, LZIC, PKM, MRC1, CHST7, TKT, CTSS, RNPS1, AGPAT3, ENOX2, NHEJ1, NBDY, IFITM5, CLN6, MMP14, AP2M1, PCTP, RPL31, RPL15, EFCAB8, PGM1, NELL2, FCER1G, METRNL, DPF1, TIMM23, FGFR1, SIK1, ZFP57, CHP1, C10orf143, GPR137B, LPXN, EIF3E, RFFL, HPRT1, RRS1, POR, PDZD11, GRIN3A, RAP1A, CDC42EP4, TRPC3, ZNF334, TUBB2A, VPS35, OAZ2, SPATA33, SIGLEC15, RBM3, PTPN9, AVIL, EEF1A1, RAB1B, HIC1, ACY3, SEMA6B, PSMC3, AKIP1, ATP6V1E2, NDUFB10, KIF1B, PIGP, COL6A1, FOLR3, EPHA1, RAB32, PLOD1, MGST2, NCOA1, AP2S1, ZYX, STAT1, ATP6V0E1, BLVRB, EIF3H, GLUL, GSTP1, RUFY4, EDEM2, ARHGAP31, IFT88, PABPN1L, PPP1R14C, INAFM1, ANKRD61, HSBP1, ZFY, TPRG1L, PFKFB4, FAHD1, CAPNS1, POGLUT3, VAMP3, RAB43, CFD, ARRB1, SELL, CSF2RB, SIGLEC10, BUD31, ZNF804A, ABRAXAS1, CNIH4, MRAS, STS, RAB20, COTL1, PSMB10, KRT2, CARD16, VPS51, TRIAP1, SCN5A, PNMA8A, KIF1C, COL9A3, PRELID1, RPIA, ATP5F1E, CLIC3, KIR2DL4, RCC1L, AP1S2, SLC19A1, COPE, RPL5, LIPN, SF3B2, OIP5, MBD2, ZMYND15, GID8, NOP53, RNF144B, ANO6, RPL27A, OLFM2, TMEM53, FBL, HDAC11, ASF1B, PDZD2, ASPDH, MARCKSL1, RBP7, NFAM1, RHOT1, PDCD1, MRPL15, GALNT2, CKAP4, CD101, ABCC3, XCR1, SPTLC3, COL5A2, SLC10A3, NUSAP1, AJAP1, SIGLEC12, PDE6G, SULT1A1, MPL, RPL12, CSTA, AQP9, PRKAG1, ARL3, ATP13A2, NDUFS5, EIPR1, CSF2RA, MARCO, PNMA3, DNAJB12, CYP2D6, EEPD1, SEC61B, COXFA4, LNP1, TLDC2, MPND, AFG3L2, NAA60, GPR55, SPI1, SMCO4, RPL38, PID1, SPG21, NME1, LIPA, EIF3J, TALDO1, CPAMD8, UBC, TMEM205, IRF2BP1, ZNF730, CAMP, ANGPTL4, COX8A, MICAL2, GNA15, CNPY3
Column: 13148_2025_1998_MOESM6_ESM.xls-DOWN_Twin_noiseq_results-Transcript

Paper: PMC12599069 (part 1 of 2)
